Source: Rummagene, which extracts columns of genes from supplementary tables. Genes are given as human symbols even where the study used another organism, and not in the table's order.

Genes (44): CYP2C19, PIK3CG, NDUFV1, TERT, KCNJ5, BLVRB, GPX1, ATM, CBS, CCL2, TLR2, FMO3, EME2, TPD52, MAP2K7, MAPK1, CYGB, GPX7, IL10, PPARG, ACADVL, TLR4, INS, MAP2K4, SFXN4, CD36, MAOB, AGTR1, CAT, ANXA5, ADH5, VCAM1, CYP11B2, ACE, G6PD, NUDT1, MAP3K5, ATF4, MRPS23, HMOX1, MB, EGFR, TXN2, EIF2AK3
Column: aging-15-204764-s002.pdf-0-Gene; aging-15-204764.pdf-8-Gene
Caption: identified by univariate cox regression analysis, using p < 0.05 as the cut off (**Supplementary Table 1**)

Genes (43): MAPKAPK3, PTS, EPHX2, CYP2C8, MSR1, RPS27A, MUC1, PTPN1, NOL3, CASP1, CYP27A1, PTGIS, INSR, MAPKAP1, PRNP, PRKD2, SCARB1, CRAT, PXN, ADRB1, AS3MT, CYP2A6, BMP2, SUOX, FAAH, TNFRSF1A, KCNMA1, TG, AOC3, UGT1A6, MYC, LOX, NDUFB10, IGF1R, PTPN3, NDUFB9, OGDH, PAH, KRAS, TREM2, CHEK1, ITGAM, ALDH1A1
Column: aging-15-204764-s002.pdf-1-PGD; aging-15-204764.pdf-9-PGD
Caption: identified by univariate cox regression analysis, using p < 0.05 as the cut off (**Supplementary Table 1**)

Genes (8): MAPK10, ATF4, G6PD, HMOX1, MAPK1, ACADVL, INS, MAP3K5
Column: aging-15-204764.pdf-2-Unnamed_0

Paper: PMC10292890
